Paper: PMC8416908 (part 9 of 10)
Source: Rummagene, which extracts columns of genes from supplementary tables. Genes are given as human symbols even where the study used another organism, and not in the table's order.

Column: Table_1.xlsx-DEG_IDH-Unnamed_71
Caption: study, we select the top 10, 20, 30, 50, 100, and 150 DERs (see **Supplementary Table 1**)  Click here for additional data file
Genes (57): SYVN1, CMC1, MT1A, IFNA13, CPEB1, CUL5, LRP8, CD300LF, SYNDIG1L, CTDSP1, SERTAD2, TPD52L3, KIF3B, HAPLN1, UTP11, TMEM63A, SLURP1, PRAMEF9, USP20, RYR2, ACADVL, DONSON, MCC, CCT6A, TMCC3, KRT20, PCNA, METTL8, TOMM20L, MAP6, CXCR3, CAB39, PET100, ANKRD31, C1orf74, MSL2, PLEKHM2, BARX1, CDC25C, ATP6V1G2, CSK, GPHA2, CYB5R2, TMEM132A, IFRD1, OR51L1, ADRA1D, KIR2DS4, EVA1B, BPNT1, OTUB1, DNAI1, HAPSTR1, SEL1L2, HIGD1C, CHRDL2, APH1B

Column: Table_1.xlsx-DEG_IDH-Unnamed_72
Caption: study, we select the top 10, 20, 30, 50, 100, and 150 DERs (see **Supplementary Table 1**)  Click here for additional data file
Genes (59): MSS51, OTUB1, HIGD1C, SEL1L2, TP73, PSMC3IP, SYNDIG1L, KIR2DS4, STK31, DYNLRB1, DICER1, CXCR3, CTDSP1, EVA1B, CAB39, UTP11, METTL8, IRF3, KRTAP10-2, IRAK1BP1, IFRD1, SDC2, BPNT1, DONSON, LRP8, CXCL8, HAPLN1, DNAI1, KDM1A, CD300LF, CCT6A, PCDHB7, TPD52L3, BTBD6, TOMM20L, TGFBR3L, TDRD12, SLURP1, MYSM1, SERTAD2, CDC25C, MAP6, PC, PRICKLE3, SYVN1, CD200R1L, CPEB1, ANKRD31, NSUN2, KRT20, ACADVL, MT1A, MSL2, CYB5R2, CUL5, PPCDC, DPP6, KIF3B, TMEM132A

Column: Table_1.xlsx-DEG_IDH-Unnamed_73
Caption: study, we select the top 10, 20, 30, 50, 100, and 150 DERs (see **Supplementary Table 1**)  Click here for additional data file
Genes (51): ACADVL, SYNDIG1L, STK31, MAP6, PCDHB7, NSUN2, CCT6A, NMNAT1, HAPLN1, SDC2, KDM1A, MT1A, ANKRD31, PLA2G4E, IFRD1, GPSM2, SYVN1, TOMM20L, PSMC3IP, ADRA1D, UTP11, CD300LF, IFNA13, EVA1B, TTC23L, CUL5, MSS51, CAB39, PLEKHM2, DONSON, SLURP1, C18orf21, APH1B, OR51L1, LRP8, FABP12, OTUB1, KRT20, PC, TDRD12, MSL2, METTL8, PAPOLG, KRTAP10-2, TPD52L3, RAB40A, MYSM1, CXCR3, KIR2DS4, CTDSP1, DNAI1

Column: Table_1.xlsx-DEG_IDH-Unnamed_74
Caption: study, we select the top 10, 20, 30, 50, 100, and 150 DERs (see **Supplementary Table 1**)  Click here for additional data file
Genes (56): NMNAT1, STK31, C18orf21, TOMM20L, YIF1B, RYR2, EVA1B, MCC, SYNDIG1L, IRAK1BP1, HAPSTR1, CHRDL2, MFAP1, TMEM132A, KIF3B, OTUB1, C1orf74, MYSM1, CPEB1, LAS1L, PLEKHM2, TAP2, CDC25C, CXCR3, CUL5, PC, CTDSP1, SLURP1, TPD52L3, LRP8, TMEM203, TDRD12, KDM1A, BARX1, USP20, HIGD1C, HAPLN1, FABP12, UTP11, SYVN1, OR51L1, PET100, NSUN2, PRAMEF9, MAP6, AKNAD1, PPCDC, CD300LF, MSL2, CCT6A, METTL8, CYP2C18, KRT20, PAPOLG, PLA2G4E, MT1A

Column: Table_1.xlsx-DEG_IDH-Unnamed_75
Caption: study, we select the top 10, 20, 30, 50, 100, and 150 DERs (see **Supplementary Table 1**)  Click here for additional data file
Genes (54): MSL2, CCT6A, ACADVL, DEFB127, RAB40A, IRAK1BP1, MT1A, TPD52L3, RYR2, PCDHB7, PLEKHM2, DNAI1, CDC25C, SYVN1, PRICKLE3, YIF1B, DONSON, TMEM132A, TOMM20L, PSMC3IP, TMEM63A, PRAMEF9, TMEM203, HAPLN1, SEL1L2, ADRA1D, OTUB1, OR51L1, CD300LF, KRT20, H1-4, PC, GPHA2, DYNLRB1, SOX3, CAB39, PET100, SORD, HIGD1C, CTDSP1, C18orf21, IFNA13, IFRD1, KIF3B, ANKRD31, EVA1B, MSS51, MELTF, CYB5R2, STK31, DICER1, SYNDIG1L, CXCR3, NSUN2

Column: Table_1.xlsx-DEG_IDH-Unnamed_76
Caption: study, we select the top 10, 20, 30, 50, 100, and 150 DERs (see **Supplementary Table 1**)  Click here for additional data file
Genes (51): CAB39, MCC, ANO1, NSUN2, CTDSP1, MYSM1, PPCDC, CPEB1, METTL8, PC, MSL2, IRF3, DICER1, CDC25C, LRP8, MT1A, LCLAT1, C1orf74, SLURP1, CCT6A, OR51L1, TOMM20L, HAPSTR1, OTUB1, CMC1, SERTAD2, MAP6, CHRDL2, UTP11, KRT20, SEL1L2, IFNA13, PRAMEF9, PCDHB7, PET100, FBXO39, TDRD12, DYNLRB1, KDM1A, EVA1B, SKIC3, PLEKHM2, RAB40A, TPD52L3, IFRD1, DEFB127, ANKRD31, HIGD1C, SDC2, TMEM203, SMYD5

Column: Table_1.xlsx-DEG_IDH-Unnamed_77
Caption: study, we select the top 10, 20, 30, 50, 100, and 150 DERs (see **Supplementary Table 1**)  Click here for additional data file
Genes (59): PCDHB7, NMNAT1, OTUB1, LCLAT1, TMEM132A, DICER1, RYR2, TMEM63A, MYSM1, ADRA1D, CCT6A, SDC2, CTDSP1, PSMC3IP, USP20, CDC25C, KRT20, SLURP1, CMC1, LRP8, KDM1A, NSUN2, CXCR3, PRICKLE3, FBXO39, KCNC3, HIGD1C, FOS, DEFB127, OR51L1, TAP2, TDRD12, C1orf74, C18orf21, MAP6, LVRN, METTL8, CSK, PET100, MGST2, CPEB1, CYB5R2, UTP11, DONSON, SEL1L2, BPNT1, MT1A, DNAI1, SYVN1, HAPLN1, PLEKHM2, OPLAH, PPCDC, PLA2G4E, STK31, FXR2, TOMM20L, CD300LF, CAB39

Column: Table_1.xlsx-DEG_IDH-Unnamed_78
Caption: study, we select the top 10, 20, 30, 50, 100, and 150 DERs (see **Supplementary Table 1**)  Click here for additional data file
Genes (51): PCNA, TMEM63A, DEFB127, PRICKLE3, MT1A, H1-4, OTUB1, TOMM20L, MAP6, TMEM203, YIF1B, FAP, SYNDIG1L, IFNA13, HIGD1C, MYSM1, C1orf74, TTC23L, TPD52L3, KIR2DS4, CMC1, KRT20, PPP1R42, PCDHB7, KRTAP10-2, SERTAD2, AGPS, UTP11, ARHGAP42, PCSK2, PRAMEF9, MSL2, HAPLN1, OR51L1, IFRD1, C18orf21, DONSON, CXCR3, SLURP1, CD300LF, LRP8, CUL5, PPCDC, NSUN2, PLEKHM2, PET100, ACADVL, CYB5R2, CCT6A, DICER1, PSMC3IP

Column: Table_1.xlsx-DEG_IDH-Unnamed_79
Caption: study, we select the top 10, 20, 30, 50, 100, and 150 DERs (see **Supplementary Table 1**)  Click here for additional data file
Genes (59): PET100, MC5R, DEFB127, KRT20, PC, ANKRD31, CD300LF, PRICKLE3, PCDHB7, EVA1B, TMEM63A, TMEM132A, CCT6A, SDC2, BARX1, C18orf21, MT1A, APH1B, PPP1R42, TDRD12, CUL5, AGPS, MGST2, IFRD1, ATP6V1G2, SYNDIG1L, HAPLN1, CTDSP1, CXCR3, PPCDC, NSUN2, UTP11, TOMM20L, OTUB1, KDM1A, MSS51, MSL2, TMEM203, EFNA1, DONSON, USP20, KIR2DS4, FABP12, ACADVL, CPEB1, PLEKHM2, SYVN1, MFAP1, GPHA2, ZNF226, C1orf74, SLURP1, CHRDL2, YIF1B, MAP6, LCLAT1, SEL1L2, PRAMEF9, DICER1

Column: Table_1.xlsx-DEG_IDH-Unnamed_80
Caption: study, we select the top 10, 20, 30, 50, 100, and 150 DERs (see **Supplementary Table 1**)  Click here for additional data file
Genes (57): BPNT1, FAM184B, PLA2G4E, OTUB1, CDC25C, KIF3B, APH1B, ANKRD31, SYVN1, SLURP1, SEL1L2, ADRA1D, HIGD1C, IFNA13, LRP8, MFAP1, KRT20, CXCR3, PLTP, SDC2, TMEM203, KDM1A, AGPS, NSUN2, CD300LF, H1-4, DICER1, KRTAP10-2, PC, EVA1B, HAPSTR1, TPD52L3, MSL2, GPHA2, CYB5R2, FBXO39, OR51L1, ATP6V1G2, HAPLN1, METTL8, ACADVL, BTBD6, SMYD5, MYSM1, CCT6A, PSMC3IP, SYNDIG1L, CPEB1, PCDHB7, SERTAD2, DPP6, C18orf21, TMEM132A, CUL5, USP20, ANO1, PPCDC

Column: Table_1.xlsx-DEG_IDH-Unnamed_81
Caption: study, we select the top 10, 20, 30, 50, 100, and 150 DERs (see **Supplementary Table 1**)  Click here for additional data file
Genes (59): LRP8, TMEM203, ANKRD31, MSL2, AGPS, EVA1B, C1orf74, PET100, CLDN9, BTBD6, FXR2, AURKAIP1, PPCDC, DONSON, TOMM20L, IRAK1BP1, CUL5, PRAMEF9, ADRA1D, SYNDIG1L, PC, CMC1, MGST2, CTDSP1, KDM1A, USP20, MFAP1, KIF3B, APH1B, DYNLRB1, TPD52L3, MCC, NMNAT1, H1-4, RYR2, EFNA1, SYVN1, CHRDL2, CYB5R2, HAPLN1, IRF3, IFNA13, RBM46, DICER1, SLC35F3, YIF1B, ZNF226, C18orf21, GPHA2, KRTAP10-2, SEL1L2, CCT6A, SLURP1, TMEM132A, MYSM1, OTUB1, HIGD1C, FABP12, PLEKHM2

Column: Table_1.xlsx-DEG_IDH-Unnamed_82
Caption: study, we select the top 10, 20, 30, 50, 100, and 150 DERs (see **Supplementary Table 1**)  Click here for additional data file
Genes (62): STK31, MT1A, VHL, PSMC3IP, SYVN1, PLA2G4E, KIF3B, PRICKLE3, DONSON, OR51L1, TDRD12, IFRD1, PLEKHM2, DYNLRB1, METTL8, CXCR3, ALG6, ADRA1D, HAPLN1, MLN, LRP8, MYSM1, KIR2DS4, CYB5R2, DNAI1, DICER1, SEL1L2, PET100, CPEB1, RYR2, HIGD1C, KDM1A, CTDSP1, KRTAP10-2, GPSM2, ACADVL, LCLAT1, C1orf74, OTUB1, HAPSTR1, SLURP1, FABP12, DEFB127, TOMM20L, TMCC3, CUL5, ANKRD31, IRAK1BP1, TGFBR3L, IFNA13, UTP11, MSL2, APH1B, AGPS, C18orf21, TMEM132A, H1-4, CSK, PCNA, BPNT1, SYNDIG1L, TPD52L3

Column: Table_1.xlsx-DEG_IDH-Unnamed_83
Caption: study, we select the top 10, 20, 30, 50, 100, and 150 DERs (see **Supplementary Table 1**)  Click here for additional data file
Genes (59): RYR2, CMC1, MSL2, SYVN1, OTUB1, C1orf74, CHRDL2, TPD52L3, SDC2, MLN, AGPS, FABP12, PAF1, MT1A, YIF1B, SMYD5, UTP11, SEL1L2, ACADVL, DICER1, STK31, ATP6V1G2, APH1B, TTC9B, OR6C65, KDM1A, DEFB127, MAP6, SMG1, SYNDIG1L, KRT20, ANKRD31, LRP8, CTDSP1, CPEB1, PLEKHM2, NSUN2, TMEM132A, IFRD1, TMEM203, TMEM63A, CUL5, SLURP1, EVA1B, CCT6A, PCNA, GPHA2, DYM, DYNLRB1, LCN1, TDRD12, GABRE, PAPOLG, PRAMEF9, FBXO39, TOMM20L, PCDHB7, SERTAD2, CYB5R2

Column: Table_1.xlsx-DEG_IDH-Unnamed_84
Caption: study, we select the top 10, 20, 30, 50, 100, and 150 DERs (see **Supplementary Table 1**)  Click here for additional data file
Genes (60): CUL5, AURKAIP1, PRAMEF9, TFAP2B, LAS1L, CAB39, RAB40A, FABP12, SYVN1, OTUB1, HAPLN1, MT1A, HIGD1C, MYSM1, ANKRD31, ACADVL, KIF3B, CD200R1L, ATP6V1G2, CHRDL2, ARHGAP42, DICER1, FXR2, TOMM20L, TPD52L3, FAP, DONSON, SLURP1, PSMC3IP, YIF1B, KRT20, STK31, KRTAP10-2, EVA1B, MAP6, PLEKHM2, KCNC3, APH1B, SDC2, FBXO39, MSS51, TMEM203, C18orf21, CTDSP1, RYR2, PCDHB7, C1orf74, IFRD1, OR51L1, BPNT1, PAPOLG, TMEM132A, H1-4, CXCR3, SORD, IFNA13, UTP11, CSK, TDRD12, MSL2

Column: Table_1.xlsx-DEG_IDH-Unnamed_85
Caption: study, we select the top 10, 20, 30, 50, 100, and 150 DERs (see **Supplementary Table 1**)  Click here for additional data file
Genes (61): NSUN2, AURKAIP1, MFAP1, MSL2, APH1B, ANKRD31, PC, RYR2, PPCDC, DONSON, DYNLRB1, ARPC2, SYVN1, CAB39, CHRDL2, MT1A, PRAMEF9, ATP6V1G2, CYB5R2, POGK, USP20, TMEM132A, TPD52L3, PLEKHM2, KRTAP10-2, LRP8, MGST2, CD300LF, MYSM1, TDRD12, PCNA, DEFB127, KIF3B, FCN1, KRT20, C1orf74, TTC9B, PCDHB7, HAPSTR1, FBXO39, FXR2, SLURP1, SDC2, AGPS, YIF1B, CDC25C, TMEM203, PPP1R42, EVA1B, IFRD1, KDM1A, CMC1, CTDSP1, CXCR3, ACADVL, ADRA1D, NMNAT1, BPNT1, CPEB1, CCT6A, CCDC54

Column: Table_1.xlsx-DEG_IDH-Unnamed_86
Caption: study, we select the top 10, 20, 30, 50, 100, and 150 DERs (see **Supplementary Table 1**)  Click here for additional data file
Genes (60): TPD52L3, ANO1, YIF1B, CHRDL2, SP2, APH1B, FBXO39, BPNT1, BTBD6, CCT6A, PCDHB7, RAB40A, SLURP1, PAPOLG, NMNAT1, TMEM203, IFRD1, CDC25C, KRT20, PLEKHM2, EFNA1, TAP2, C18orf21, AGPS, OR51L1, NSUN2, MSL2, KDM1A, DEFB127, PC, EVA1B, HIGD1C, PCNA, FABP12, PSMC3IP, CAB39, SOX3, DICER1, OTUB1, SYVN1, KIF3B, SV2C, CUL5, LRP8, RYR2, FCN1, HAPLN1, METTL8, UTP11, MAP6, MT1A, PKP1, TDRD12, MCC, TP73, CXCR3, DONSON, AKNAD1, PPCDC, KIR2DS4

Column: Table_1.xlsx-DEG_IDH-Unnamed_87
Caption: study, we select the top 10, 20, 30, 50, 100, and 150 DERs (see **Supplementary Table 1**)  Click here for additional data file
Genes (61): CXCR3, TMEM132A, GABRE, DPP6, KDM1A, MT1A, PPCDC, RBM46, CUL5, C1orf74, APH1B, AGPS, PCDHB7, SYVN1, ACADVL, TOMM20L, FXR2, GPHA2, KCNC3, PLA2G4E, BPNT1, DONSON, USP20, FABP12, ANKRD31, EVA1B, PET100, NMNAT1, FAM184B, SP2, HAPLN1, TMEM203, STK31, HIGD1C, HNRNPA3, TPD52L3, CDC25C, TDRD12, SAMD13, CAB39, OR51L1, ARHGAP42, IFRD1, TMEM63A, RAB40A, DICER1, H1-4, RYR2, MSL2, OTUB1, CD200R1L, KRT20, NSUN2, MGST2, MAP6, MSS51, SYNDIG1L, KIF3B, GPSM2, LRP8, UTP11

Column: Table_1.xlsx-DEG_IDH-Unnamed_88
Caption: study, we select the top 10, 20, 30, 50, 100, and 150 DERs (see **Supplementary Table 1**)  Click here for additional data file
Genes (58): KRT20, CCT6A, CYB5R2, PLEKHM2, C1orf74, TDRD12, USP20, MAP6, STK31, MFAP1, PRAMEF9, BPNT1, TPD52L3, KLRC1, CHRDL2, KIF3B, UTP11, PLA2G4E, MT1A, TOMM20L, HAPLN1, ACADVL, HIGD1C, DEFB127, TMEM132A, FBXO39, LAS1L, PAPOLG, ANKRD31, SYNDIG1L, KRTAP10-2, MSS51, LRP8, PPP1R42, CUL5, CXCR3, SKIC3, DONSON, SDC2, PCNA, FABP12, DNAI1, GPHA2, AURKAIP1, DICER1, H1-4, AKNAD1, KIR2DS4, C18orf21, MSL2, DPP6, DYNLRB1, DYM, CMC1, RYR2, SYVN1, OTUB1, ATP6V1G2

Column: Table_1.xlsx-DEG_IDH-Unnamed_89
Caption: study, we select the top 10, 20, 30, 50, 100, and 150 DERs (see **Supplementary Table 1**)  Click here for additional data file
Genes (65): LRP8, DYNLRB1, BPNT1, IRX5, DONSON, PLEKHM2, MAGI1, PCDHB7, MYSM1, PRAMEF9, OTUB1, CUL5, RAB40A, TFAP2B, MT1A, CHRDL2, CLDN9, CXCR3, HIGD1C, PAPOLG, HAPLN1, MGST2, KRT20, LCLAT1, TOMM20L, H1-4, EXTL3, SEL1L2, CYB5R2, CENPU, C1orf74, HAPSTR1, PRMT2IP, IRF3, MSL2, ACADVL, SMG1, NSUN2, CAB39, PSMC3IP, YIF1B, CTDSP1, STK31, OR6C65, TMEM63A, EVA1B, TMEM203, TMCC3, TGFBR3L, AGPS, PCNA, ANKRD31, CMC1, PC, DPP6, GPHA2, UTP11, OR51L1, ATP1B3, CPEB1, SLURP1, CDC25C, DEFB127, KRTAP10-2, CCT6A

Column: Table_1.xlsx-DEG_IDH-Unnamed_90
Caption: study, we select the top 10, 20, 30, 50, 100, and 150 DERs (see **Supplementary Table 1**)  Click here for additional data file
Genes (63): DYM, STK31, RAB40A, DYNLRB1, CTDSP1, EVA1B, MGST2, OTUB1, HIGD1C, CD300LF, GPHA2, DONSON, OR6C65, SMG1, CDC25C, PRMT2IP, SYVN1, OR51L1, IFNA13, CYB5R2, C18orf21, DNAI1, PC, HAPSTR1, TGFBR3L, MCC, LRP8, ANO1, KIF3B, UTP11, CUL5, SYNDIG1L, CSK, CDH6, GPR68, ACADVL, DEFB127, MSL2, CXCR3, FCN1, CCDC54, CXCL8, BPNT1, PCDHB7, KDM1A, PET100, PKP1, TMEM203, MLN, CPEB1, SORD, DPP6, KRT20, USP20, FABP12, AGPS, SV2C, H1-4, MT1A, MYSM1, CHRDL2, NSUN2, TMEM204

Column: Table_1.xlsx-DEG_IDH-Unnamed_91
Caption: study, we select the top 10, 20, 30, 50, 100, and 150 DERs (see **Supplementary Table 1**)  Click here for additional data file
Genes (60): DYNLRB1, OR51L1, PCDHB7, STK31, TP73, SERTAD2, FBXO39, CD300LF, MLN, TPD52L3, BPNT1, TMEM63A, HAPLN1, DONSON, MCC, ANKRD31, SLURP1, FXR2, MGST2, SEL1L2, DEFB127, TMEM203, KCNC3, KIF3B, CHRDL2, OTUB1, ATP6V1G2, IFRD1, SORD, APH1B, EVA1B, CYP2C18, TOMM20L, TDRD12, LCN1, GPR68, LRP8, C1orf74, SDC2, AGPS, PCNA, TTC9B, CXCR3, PAPOLG, MT1A, CLDN9, ACADVL, CENPU, CUL5, FABP12, SMG1, KDM1A, MC5R, MSL2, CYB5R2, AURKAIP1, SYVN1, IFNA13, PET100, UTP11

Column: Table_1.xlsx-DEG_IDH-Unnamed_92
Caption: study, we select the top 10, 20, 30, 50, 100, and 150 DERs (see **Supplementary Table 1**)  Click here for additional data file
Genes (64): RAB40A, FABP12, SLC35F3, CPEB1, MGST2, IFNA13, ATP6V1G2, CXCR3, HIGD1C, CD300LF, MYSM1, STK31, ZNF226, NMNAT1, KIF3B, DONSON, SLURP1, TPD52L3, TMEM203, KDM1A, TDRD12, BPNT1, ACADVL, CUL5, MSL2, PRAMEF9, AURKAIP1, PCDHB7, SYNDIG1L, UTP11, GPHA2, TMEM132A, TMCC3, FAM184B, PCNA, KCNC3, FANK1, APH1B, HMX1, PET100, IFRD1, MT1A, H1-4, HAPLN1, METTL8, HEBP1, PAF1, KRT20, SERTAD2, DEFB127, DYNLRB1, C18orf21, AGPS, LAS1L, HAPSTR1, CHRDL2, FBXO39, ARHGAP42, SYVN1, WFDC8, PSMC3IP, OTUB1, OR51L1, PPP1R42

Column: Table_1.xlsx-DEG_IDH-Unnamed_93
Caption: study, we select the top 10, 20, 30, 50, 100, and 150 DERs (see **Supplementary Table 1**)  Click here for additional data file
Genes (59): MEOX2, ZNF226, UTP11, HIGD1C, PLEKHM2, DEFB127, FABP12, HAPLN1, RBM46, DONSON, DPP6, TOMM20L, CTDSP1, HEBP1, PCNA, STK31, NSUN2, PCDHB7, CCT6A, KDM1A, TMEM63A, OR6C65, MC5R, MLN, AURKAIP1, MFAP1, IFRD1, CUL5, TDRD12, CLDN9, IFNA13, FXR2, KIF3B, OR51L1, C1orf74, USP20, SDC2, MT1A, CMC1, MYSM1, EVA1B, DICER1, GPHA2, C18orf21, CDC25C, SV2C, LRP8, CYB5R2, MAP6, SERTAD2, TFAP2B, METTL8, TPD52L3, FBXO39, DYNLRB1, SYVN1, H1-4, MSL2, ATP6V1G2

Column: Table_1.xlsx-DEG_IDH-Unnamed_94
Caption: study, we select the top 10, 20, 30, 50, 100, and 150 DERs (see **Supplementary Table 1**)  Click here for additional data file
Genes (57): AGPS, HIGD1C, SDC2, SERTAD2, FANK1, KRT20, C1orf74, PET100, DNASE1L1, CYB5R2, DEFB127, ATP6V1G2, PPCDC, SYVN1, MAP6, PKP1, CDC25C, TMEM203, KDM1A, C18orf21, MSL2, TDRD12, BPNT1, OTUB1, APH1B, TMCC3, GPSM2, DICER1, RAB40A, EVA1B, MT1A, KIF3B, FXYD7, DYNLRB1, CHRDL2, OR6C65, CPEB1, CUL5, SYNDIG1L, PCNA, NSUN2, CMC1, DONSON, CTDSP1, SLURP1, OR51L1, TFAP2B, ARHGAP42, TPD52L3, CDH6, IFRD1, USP20, YIF1B, PC, MEOX2, STK31, SEL1L2

Column: Table_1.xlsx-DEG_IDH-Unnamed_95
Caption: study, we select the top 10, 20, 30, 50, 100, and 150 DERs (see **Supplementary Table 1**)  Click here for additional data file
Genes (56): SYNDIG1L, KDM1A, OTUB1, KRT20, MC5R, TMEM203, RAB40A, C18orf21, SLURP1, AURKAIP1, LRP8, FABP12, CCT6A, NSUN2, EFNA1, MAP6, STK31, USP20, PPCDC, PAF1, TOMM20L, ALG6, SYVN1, UTP11, KIF3B, MFAP1, BPNT1, DYNLRB1, DEFB127, LCLAT1, GPHA2, PET100, CTDSP1, PCDHB7, OR51L1, ARHGAP42, SERTAD2, PPP1R42, PC, BTBD6, HAPLN1, CUL5, TDRD12, C1orf74, HIGD1C, IFNA13, TGFBR3L, CAB39, DONSON, DYM, SDC2, MT1A, TTC9B, CPEB1, ANKRD31, CPLANE2

Column: Table_1.xlsx-DEG_IDH-Unnamed_96
Caption: study, we select the top 10, 20, 30, 50, 100, and 150 DERs (see **Supplementary Table 1**)  Click here for additional data file
Genes (59): CYB5R2, AGPS, TGFBR3L, CDC25C, CSF1R, MLN, PSMC3IP, PLTP, STK31, MT1A, CUL5, DYNLRB1, ANO1, LAS1L, MFAP1, CAB39, EVA1B, MGST2, CTDSP1, H1-4, UTP11, KIF3B, AURKAIP1, DICER1, HIGD1C, OTUB1, SMG1, BTBD6, IFRD1, PCDHB7, FBXO39, TMEM204, DEFB127, MSS51, BPNT1, C1orf74, SEL1L2, GPR68, CPEB1, FCN1, DYM, TDRD12, TOMM20L, NSUN2, LCLAT1, USP20, TMEM203, CHRDL2, SYVN1, MYSM1, MSL2, C18orf21, ANKRD31, PLEKHM2, DDX50, DONSON, SERTAD2, TPD52L3, RAB40A

Column: Table_1.xlsx-DEG_IDH-Unnamed_97
Caption: study, we select the top 10, 20, 30, 50, 100, and 150 DERs (see **Supplementary Table 1**)  Click here for additional data file
Genes (62): METTL8, PLEKHM2, SYVN1, EVA1B, SLURP1, CAB39, MFAP1, IFRD1, PAPOLG, TGFBR3L, FANK1, TDRD12, CUL5, CSK, MT1A, BTBD6, CD300LF, RBM46, TMEM203, CTDSP1, PPCDC, MRPS27, MLN, C1orf74, HIGD1C, MC5R, DICER1, FBXO39, NSUN2, SDC2, NDN, IFNA13, RYR2, AURKAIP1, PCNA, CXCR3, PRAMEF9, KIF3B, TOMM20L, RAB40A, KRTAP10-2, OR51L1, PET100, CDC25C, CMC1, MGST2, GPSM2, TMCC3, FABP12, MEOX2, PCDHB7, CHRDL2, MAP6, CLDN9, STK31, OR6C65, DONSON, LRP8, USP20, KRT20, KDM1A, ATP1B3

Column: Table_1.xlsx-DEG_IDH-Unnamed_98
Caption: study, we select the top 10, 20, 30, 50, 100, and 150 DERs (see **Supplementary Table 1**)  Click here for additional data file
Genes (56): KDM1A, HEBP1, USP20, CTDSP1, IRAK1BP1, PSMC3IP, MSL2, KCNC3, TMEM203, AURKAIP1, KIF3B, PCDHB7, MLN, CUL5, TPD52L3, TGFBR3L, CAB39, DONSON, AGPS, TDRD12, OR51L1, OR6C65, PCNA, RBM46, MFAP1, FABP12, IFNA13, GPHA2, CYP2C18, SV2C, ANKRD31, SYVN1, IFRD1, PC, HIGD1C, CDH6, TMEM132A, FBXO39, KRT20, ATP6V1G2, CLDN9, FCN1, SEL1L2, NSUN2, CHRDL2, CMC1, PET100, PLEKHM2, DICER1, NDN, MAGI1, MEOX2, CPEB1, RYR2, EVA1B, MAP6

Column: Table_1.xlsx-DEG_IDH-Unnamed_99
Caption: study, we select the top 10, 20, 30, 50, 100, and 150 DERs (see **Supplementary Table 1**)  Click here for additional data file
Genes (59): CSK, KIF3B, DYNLRB1, PET100, TTC5, SEL1L2, HIGD1C, CXCR3, KRT20, ANO1, ATP6V1G2, PAPOLG, CENPU, OR51L1, OTUB1, RYR2, DEFB127, CMC1, DONSON, EFNA1, CAB39, DYM, LCLAT1, SYVN1, GPHA2, CHRDL2, APH1B, KRTAP10-2, KCNC3, AURKAIP1, MT1A, AGPS, MEOX2, PCNA, MSL2, ANKRD31, DPP6, SMG1, CYP2C18, APOL1, MGST2, IFNA13, PCDHB7, YIF1B, CCT6A, TAP2, TMCC3, SERTAD2, LRP8, FCN1, TGFBR3L, CTDSP1, PPCDC, PRAMEF9, TDRD12, TMEM203, FBXO39, USP20, H1-4

Column: Table_1.xlsx-DEG_IDH-Unnamed_100
Caption: study, we select the top 10, 20, 30, 50, 100, and 150 DERs (see **Supplementary Table 1**)  Click here for additional data file
Genes (60): MSL2, ASAH2B, MC5R, CDC25C, MFAP1, TTC9B, SYNDIG1L, CTDSP1, GPR68, DEFB127, PLEKHM2, PRAMEF9, TMEM132A, PSMC3IP, MLN, YIF1B, SORD, FABP12, KRT20, SLC6A12, MAP6, FANK1, DONSON, IFNA13, SLURP1, C18orf21, SYVN1, TDRD12, CD200R1L, DYNLRB1, CYP2C18, METTL8, STK31, PPCDC, KRTAP10-2, HNRNPA3, SDC2, CUL5, EVA1B, PC, DICER1, FBXO39, CMC1, H1-4, ANKRD31, SKIC3, POGK, LCLAT1, PAF1, CLDN9, PAPOLG, HIGD1C, AGPS, CAB39, CHRDL2, TP73, OR51L1, GPHA2, KIF3B, SERTAD2

Column: Table_1.xlsx-DEG_IDH-Unnamed_101
Caption: study, we select the top 10, 20, 30, 50, 100, and 150 DERs (see **Supplementary Table 1**)  Click here for additional data file
Genes (57): DYNLRB1, ATP6V1G2, TRIM52, PET100, CAB39, CXCR3, SORD, KDM1A, DICER1, TAP2, MFAP1, PCNA, PSMC3IP, MYSM1, BTBD6, HIGD1C, ARHGAP42, DEFB127, CENPU, AURKAIP1, CPEB1, EVA1B, FAM184B, SYVN1, CD300LF, PLA2G4E, CDC25C, HNRNPA3, CUL5, CTDSP1, AGPS, STK31, MAP6, ERO1A, PCDHB7, GPHA2, CMC1, CCT6A, PPP1R42, FOXN3, RBM46, FABP12, KRTAP10-2, H1-4, TMCC3, FBXO39, TPD52L3, TOMM20L, DONSON, OR51L1, IFNA13, ATP1B3, PC, NSUN2, MGST2, METTL8, ANKRD31

Column: Table_1.xlsx-DEG_IDH-Unnamed_102
Caption: study, we select the top 10, 20, 30, 50, 100, and 150 DERs (see **Supplementary Table 1**)  Click here for additional data file
Genes (57): TDRD12, OR51L1, FABP12, SERTAD2, METTL8, CHRDL2, TGFBR3L, PPCDC, DYM, TMEM203, MEOX2, FANK1, EVA1B, CMC1, TPD52L3, DONSON, CRYM, TTC5, GPHA2, PCNA, IFRD1, APH1B, MSL2, DEFB127, TAP2, LAS1L, FBXO39, TLR3, TMEM132A, KRTAP10-2, MCC, CCT6A, RBM46, MFAP1, C18orf21, PET100, DICER1, TFAP2B, AGPS, UTP11, CCER1, KIF3B, H1-4, PCDHB7, ARHGAP42, MLN, MAP6, PLEKHM2, GPR68, AURKAIP1, TOMM20L, STK31, HIGD1C, BPNT1, CTDSP1, RAB40A, CUL5

Column: Table_1.xlsx-DEG_IDH-Unnamed_103
Caption: study, we select the top 10, 20, 30, 50, 100, and 150 DERs (see **Supplementary Table 1**)  Click here for additional data file
Genes (56): CDC25C, DEFB127, TMEM203, PCNA, DICER1, GPHA2, KRTAP10-2, CYP2C18, UTP11, IFRD1, TTC5, TDRD12, PLEKHM2, FBXO39, FCN1, KDM1A, EVA1B, DYNLRB1, CDH6, TMCC3, C1orf74, FXYD7, AURKAIP1, AGPS, SORD, SKIC3, OR6C65, PPCDC, CPEB1, TRAPPC9, PPP1R42, OR51L1, OXA1L, CAB39, TPD52L3, PAPOLG, MAP6, CXCR3, CUL5, STK31, DNAI1, USP20, AKNAD1, RAB40A, KIR2DS4, SEL1L2, BPNT1, GPR68, CCT6A, MCC, KIF3B, LAS1L, MT1A, SYVN1, DPP6, DONSON

Column: Table_1.xlsx-DEG_IDH-Unnamed_104
Caption: study, we select the top 10, 20, 30, 50, 100, and 150 DERs (see **Supplementary Table 1**)  Click here for additional data file
Genes (58): LRP8, CXCR3, STK31, PET100, MC5R, PCDHB7, CDC25C, CCT6A, OR51L1, AURKAIP1, ZNF226, HEBP1, LAS1L, C1orf74, PAPOLG, TMEM132A, OTUB1, TDRD12, KIR2DS4, SDC2, MLN, IFNA13, UTS2R, MGST2, BPNT1, ATP6V1G2, KDM1A, FANK1, CAB39, PPCDC, TPD52L3, KIF3B, MEOX2, TRIM52, PRAMEF9, TGFBR3L, TTC5, CUL5, FBXO39, RYR2, DONSON, CHRDL2, DYNLRB1, PCNA, C18orf21, AGPS, CTDSP1, KRTAP10-2, CSK, KRT20, MFAP1, USP20, TMEM203, CPEB1, SEL1L2, TMCC3, CD300LF, KCNJ5

Column: Table_1.xlsx-DEG_IDH-Unnamed_105
Caption: study, we select the top 10, 20, 30, 50, 100, and 150 DERs (see **Supplementary Table 1**)  Click here for additional data file
Genes (59): GPHA2, TP73, AURKAIP1, RAB40A, KIF3B, ZNF226, PLEKHM2, MGST2, CUL5, MEOX2, TMCC3, PCNA, TGFBR3L, PRAMEF9, UTP11, CMC1, IFRD1, KRT20, RBM46, SV2C, KDM1A, SLURP1, RTL8C, KRTAP10-2, PET100, CHRDL2, APOL1, PC, APH1B, CAB39, SLC35F3, EXTL3, USP20, RYR2, TPD52L3, OTUB1, PPCDC, ANKRD31, CPEB1, TMEM204, PAPOLG, WFDC8, DYNLRB1, OR6C65, ATP1B3, H1-4, MFAP1, ALG6, IFNA13, CDH6, LAS1L, SP2, HAPSTR1, STK31, CDC25C, BPNT1, CD200R1L, SDC2, TMEM203

Column: Table_1.xlsx-DEG_IDH-Unnamed_106
Caption: study, we select the top 10, 20, 30, 50, 100, and 150 DERs (see **Supplementary Table 1**)  Click here for additional data file
Genes (60): TTC5, TOMM20L, CD200R1L, SP2, DICER1, ANO1, TMEM204, MGST2, TTC9B, OPLAH, C18orf21, ADRA1D, OR51L1, MSL2, IFRD1, CPEB1, PRAMEF9, PC, STK31, RAB40A, TMCC3, CCT6A, GPR68, DYNLRB1, CYP2C18, C1orf74, APH1B, OR6C65, AGPS, TDRD12, IFNA13, PLEKHM2, CMC1, DYM, FOXN3, KIR2DS4, PCDHB7, MT1A, TGFBR3L, ARHGAP42, CENPU, MCC, AURKAIP1, DPP6, DEFB127, PPCDC, PAF1, TPD52L3, FAP, HEBP1, FABP12, OTUB1, FAM184B, PCNA, GPHA2, KRTAP10-2, KRT20, PSMC3IP, SKIC3, CTDSP1

Column: Table_1.xlsx-DEG_IDH-Unnamed_107
Caption: study, we select the top 10, 20, 30, 50, 100, and 150 DERs (see **Supplementary Table 1**)  Click here for additional data file
Genes (56): OTUB1, PAF1, FAP, LRP8, NSUN2, MC5R, TMEM63A, TMEM203, ARHGAP42, PCDHB7, BPNT1, PLEKHM2, FBXO39, OPLAH, DYNLRB1, DPP6, POGK, HAPLN1, AGPS, SKIC3, RBM46, C1orf74, C18orf21, BTBD6, EVA1B, TDRD12, ANO1, MT1A, CPEB1, KIF3B, H1-4, DICER1, FCN1, CCT6A, SYVN1, CMC1, USP20, FOXN3, RYR2, FANK1, MLN, ATP6V1G2, IFRD1, ANKRD31, SDC2, DONSON, SERTAD2, AURKAIP1, PET100, ZNF226, GPHA2, PCNA, TMEM204, SV2C, CLDN9, RAB40A

Column: Table_1.xlsx-DEG_IDH-Unnamed_108
Caption: study, we select the top 10, 20, 30, 50, 100, and 150 DERs (see **Supplementary Table 1**)  Click here for additional data file
Genes (59): BPNT1, AURKAIP1, CDH6, PCNA, C1orf74, CAB39, PCDHB7, MCC, DYM, TPD52L3, MGST2, TMCC3, PRAMEF9, AGPS, ATP6V1G2, OTUB1, GPSM2, CD300LF, IFRD1, CDC25C, STK31, WFDC8, DICER1, OR51L1, ANKRD31, FABP12, CHRDL2, PTK2B, GPR68, TRIM52, DONSON, PPCDC, CUL5, DEFB127, SDC2, GPHA2, CTDSP1, KDM1A, HIGD1C, MC5R, FBXO39, PAF1, ATP1B3, APH1B, H1-4, CENPU, RBM46, SKIC3, USP20, MSL2, BTBD6, TOMM20L, FANK1, PAPOLG, DYNLRB1, TDRD12, C18orf21, IRX5, PLEKHM2

Column: Table_1.xlsx-DEG_IDH-Unnamed_109
Caption: study, we select the top 10, 20, 30, 50, 100, and 150 DERs (see **Supplementary Table 1**)  Click here for additional data file
Genes (67): GPHA2, CAB39, OR6C65, RYR2, KRT20, C18orf21, OTUB1, ZNF572, PET100, UTP11, TFAP2B, IFRD1, PDHA2, TOMM20L, CTDSP1, CYP2C18, PPCDC, NMNAT1, BTBD6, RAB40A, SMG1, SLURP1, STK31, FCN1, DICER1, FXYD7, PLEKHM2, EVA1B, ZNF226, CENPU, MEOX2, TP73, MFAP1, SMYD5, CUL5, TMEM203, TMCC3, C1orf74, PCNA, LAS1L, DYM, CPEB1, TDRD12, FBXO39, SV2C, PAF1, RBM46, HEBP1, PSMC3IP, AGPS, TMEM204, BPNT1, LRP8, PRAMEF9, FAM184B, CCT6A, KIF3B, APH1B, TMEM132A, TPD52L3, DONSON, CDC25C, KRTAP10-2, SYVN1, MLN, DYNLRB1, HIGD1C

Column: Table_1.xlsx-DEG_IDH-Unnamed_110
Caption: study, we select the top 10, 20, 30, 50, 100, and 150 DERs (see **Supplementary Table 1**)  Click here for additional data file
Genes (66): DNAI1, MEOX2, PLTP, BPNT1, TMEM203, FAP, IFRD1, MAP6, PET100, LAS1L, CHRDL2, SLURP1, CTDSP1, OXA1L, DYNLRB1, OR51L1, TTC9B, TMEM204, CPEB1, SLC35F3, C18orf21, CDC25C, METTL8, OPLAH, RAB40A, MFAP1, CMC1, TDRD12, DEFB127, CAB39, STK31, IFNA13, FBXO39, RAD51B, TMCC3, APH1B, CCDC54, ACADVL, GPSM2, ARHGAP42, ALG6, KRT20, FOXN3, GPR68, FCN1, TPD52L3, PLEKHM2, SMG1, TMEM63A, CXCR3, SORD, OR6C65, EXTL3, KRTAP10-2, SEL1L2, SYVN1, DICER1, CYP2C18, MGST2, CDH6, BTBD6, LRP8, CUL5, MBLAC2, DONSON, CCT6A

Column: Table_1.xlsx-DEG_IDH-Unnamed_111
Caption: study, we select the top 10, 20, 30, 50, 100, and 150 DERs (see **Supplementary Table 1**)  Click here for additional data file
Genes (64): TMCC3, LRP8, BPNT1, RAB40A, PAPOLG, FABP12, APH1B, FAM184B, KIR2DS4, USP20, SMYD1, WFDC8, CMC1, CDC25C, EXTL3, CSF1R, MGST2, GPHA2, C18orf21, UTP11, AURKAIP1, TMEM204, SYVN1, CCT6A, CPEB1, ASAH2B, HAPLN1, IFRD1, CUL5, ANKRD31, HIGD1C, FBXO39, DYNLRB1, CDH6, NBEA, EVA1B, DNAI1, MSL2, PPCDC, PCNA, OR6C65, PC, H1-4, DPP6, IFNA13, MT1A, CD200R1L, KIF3B, AGPS, CYP2C18, FOXN1, CYP2S1, SERTAD2, KDM1A, ANO1, CRYM, TRIM52, TDRD12, PCDHB7, TP73, MAGI1, DONSON, CXCR3, NSUN2

Column: Table_1.xlsx-DEG_IDH-Unnamed_112
Caption: study, we select the top 10, 20, 30, 50, 100, and 150 DERs (see **Supplementary Table 1**)  Click here for additional data file
Genes (65): PCNA, PAPOLG, CLDN9, DYM, LCLAT1, H1-4, RBM46, PSMC3IP, SDC2, MT1A, PPCDC, FOXN3, CTDSP1, SMC1A, KDM1A, HIGD1C, CPEB1, OR6C65, DYNLRB1, APH1B, TMEM203, CHRDL2, SLC35F3, C18orf21, DICER1, KRTAP10-2, CAB39, SYVN1, TMEM204, SORD, ALG6, FANK1, SLURP1, CXCR3, CCT6A, BRSK2, FABP12, ATP6V1G2, ASAH2B, FBXO39, GPHA2, OTUB1, USP20, C1orf74, MC5R, PTK2B, CUL5, CYP2C18, PET100, LRP8, ZNF226, OPLAH, CENPU, NSUN2, TFAP2B, SKIC3, RAB40A, BTBD6, PLTP, LAS1L, DEFB127, ITGB6, MEOX2, ICAM2, CD200R1L

Column: Table_1.xlsx-DEG_IDH-Unnamed_113
Caption: study, we select the top 10, 20, 30, 50, 100, and 150 DERs (see **Supplementary Table 1**)  Click here for additional data file
Genes (63): KRTAP10-2, ATP1B3, RBM46, SERTAD2, AGPS, TPD52L3, IFRD1, PPP1R42, ATP6V1G2, CXCL8, DONSON, ARHGAP42, DYNLRB1, AURKAIP1, OPLAH, CTDSP1, PCDHB7, SDC2, RAB40A, KCNC3, FBXO39, OR51L1, DYM, SEL1L2, KIF3B, FABP12, LRP8, GABRE, RARS2, PET100, MT1A, ZNF226, MGST2, SLURP1, MLN, DEFB127, RYR2, OR6C65, PRAMEF9, OTUB1, GPSM2, TDRD12, CDC25C, CXCR3, PTK2B, CCT6A, ZNF572, PKP1, SEC14L6, GPHA2, C1orf74, IFNA14, TOMM20L, H1-4, CDH6, USP20, CD200R1L, STK31, CENPU, PAPOLG, TP73, BPNT1, MSL2
